Paper: PMC11288102
Source: Rummagene, which extracts columns of genes from supplementary tables. Genes are given as human symbols even where the study used another organism, and not in the table's order.

Column: 12967_2024_5495_MOESM7_ESM.xls-boruta_finalVars-Item
Genes (34): EIF3K HINT1 OSTC SPCS1 SLC25A3 PRELID1 PSMB2 SERBP1 MTDH BTF3 NDUFAB1 H2AZ1 NPM1 ILF2 PSMA7 RANBP1 RAN MPC2 TMED2 NHP2 EBNA1BP2 RPSA CEACAM5 ODC1 RPN2 TUBA1C DEK PPA1 UQCRFS1 CD24 TOMM22 PSMB1 COX5A PDIA6

Column: 12967_2024_5495_MOESM9_ESM.xls-NU_significant-Gene
Genes (12): ENTPD8 CDA AK1 ATIC DCTPP1 PAICS NUDT5 UPP1 NME4 NME1 ENTPD5 NT5C

Column: 12967_2024_5495_MOESM12_ESM.xls-NME1_markers-gene
Genes (164): H3-3A CDK4 GPRC5A ATP5MC1 RAN HNRNPA3 LDHB SPINT2 MPC2 ILF2 PMEPA1 DBI SLC25A3 PPIB MGST1 HLA-C YWHAB RPSA TMEM147 CD63 CUTA NAP1L1 PHLDA1 KDELR2 HLA-B ATP1B3 BCAP31 ATP1B1 ERH H2AZ2 NQO1 ITM2B SET KRT18 TGFBI DNAJC15 H2AZ1 CEACAM6 PFN1 SNRPF FCGRT RPS7 RBM8A OSTC STMN1 SLC25A6 OCIAD2 TUBA1C MTDH NACA SERTAD1 EEF1A1 MRPL51 ATP5F1B DEK PSMB1 TM4SF1 PLPP2 RPL4 CCN2 LAPTM4A NPM1 ATP5MC3 PARK7 PRDX4 NHP2 CFL1 PRDX6 PABPC1 PSMA7 PPA1 ODC1 TOMM22 HINT1 UCHL3 CEACAM5 SF3B6 MYDGF EBPL SPCS1 RPS4Y1 SERP1 PSMB3 COXFA4 C1QBP SERBP1 EIF2S2 PERP CD24 EIF5A PSMB5 EIF1AX BRI3 LSM5 UQCRFS1 FTL WIF1 MDH2 CCT6A FBL TMED10 HNRNPA1 EPCAM ANXA2 CNBP FABP5 ATP5F1A EIF6 NDUFAB1 BTF3 SEC61B PLP2 CALR CHCHD2 CD9 LSM4 PSMB2 PPIA EBNA1BP2 PDCD5 RAC1 RPN2 PRELID1 HMGB1 PDIA3 CLTA NDUFB9 KLF5 NDUFC2 SNRPE TSPO SSR2 RANBP1 DAD1 CLIC1 SUMO2 CCT7 PCBD1 EIF3K HSP90AB1 COX6A1 LGALS3 SRSF9 RAB5IF PSMA3 HLA-A JTB ARPC3 TMED9 RPL5 POMP STRAP HSP90B1 PEBP1 REG1A TMED2 EDN1 SLC25A5 GTF3A AGR2 TMBIM6 COX5A NME1 PDIA6

Column: 12967_2024_5495_MOESM13_ESM.xls-Uni_cox_gene-gene
Genes (135): CD63 HINT1 TUBA1C COX6A1 PFN1 ITM2B TOMM22 CNBP PPA1 BTF3 YWHAB CLIC1 STMN1 CHCHD2 DBI MRPL51 PSMA7 RPN2 PCBD1 EEF1A1 SPCS1 TMEM147 KDELR2 SLC25A5 RPL5 NHP2 TMED9 NDUFB9 SLC25A6 PPIB H2AZ1 PLP2 FABP5 EPCAM LSM4 RANBP1 RAC1 SERP1 CEACAM6 SSR2 ODC1 MPC2 COXFA4 SLC25A3 OCIAD2 PPIA NQO1 SET PERP MDH2 PABPC1 RBM8A TMBIM6 EIF3K PSMB2 UCHL3 PDIA3 HSP90AB1 TMED10 SERBP1 MGST1 FCGRT UQCRFS1 FBL PRDX6 CD9 LAPTM4A FTL MTDH CEACAM5 HNRNPA3 TMED2 PSMB3 ERH PSMA3 AGR2 ATP1B3 H2AZ2 EBPL ANXA2 ARPC3 EIF2S2 DNAJC15 PDCD5 NAP1L1 PSMB1 KLF5 EIF5A TSPO TGFBI CCT6A HNRNPA1 KRT18 SEC61B ATP1B1 PSMB5 RPS7 RPSA EDN1 CLTA HMGB1 CUTA ILF2 SF3B6 DEK CD24 PRELID1 EIF1AX HSP90B1 SPINT2 EIF6 CALR NACA PDIA6 CCT7 TM4SF1 DAD1 NDUFAB1 LDHB CFL1 NDUFC2 LSM5 OSTC PRDX4 LGALS3 COX5A NME1 PARK7 NPM1 STRAP C1QBP CDK4 RAN EBNA1BP2 JTB

Column: 12967_2024_5495_MOESM18_ESM.xls-sup_table_1_DEGs-gene; 12967_2024_5495_MOESM18_ESM.xls-sup_table_1_DEGs-gene_1
Genes (1471): GLUL S100A12 RPS8 NDRG1 TAGLN ICOS RPS21 PTGS2 SEC11C CKLF EREG RND1 IL18 LILRB4 LDHA ADRB2 ECRG4 JUN GABARAPL2 SYPL1 FBLN1 DNAJB9 ITGA1 RCSD1 PRDX4 ATP5MC3 CCR10 MPST C1QA IGFBP2 CD3D IL2RG GBP2 ANXA5 LYST WARS1 RPS6 PNRC1 CD151 GSN HYAL2 EMILIN1 CYBB PODXL HVCN1 GNA15 SELENOM RAP1A PPP1R12B PLA2G2A HSPA4 TFPI2 TIMP1 PRSS8 PRF1 CD24 RPS24 QSOX1 SERPINF1 CALM1 RHOB RUNX3 SH3BGRL3 ROMO1 BLNK MYDGF TUBB6 ARHGAP18 CLEC7A SLA JUNB CAVIN3 CD86 RCAN3 CXCR5 ACTA2 MMRN2 RAC1 RPL19 RBPJ NHERF2 MAOB MT-ATP6 SRPX WFDC2 LAIR1 DOK2 ETS1 IGFBP7 CDX1 KRT18 SH3BP5 HSPA1A JAK1 EEF1B2 PHGR1 GLIPR1 CXCR6 RPL9 JCHAIN NCF1 PDE3B CD14 MT-CO1 SERPINA1 EVI2A UQCRQ RAC2 ZBP1 UBE2D3 GMPR LYZ GPR15LG SDCBP2 FXYD5 MFAP4 CXCL3 OAZ2 LAT2 CA2 CD96 KMT2E GYPC FAM177A1 MMP2 MZB1 TMSB10 ANGPT2 VSIG4 SWAP70 CREG1 SNX10 PLA2G7 MS4A1 NAMPT PTMS LIF CTSH GMFG TMED9 ARID4B SNX3 SRGN ITGAE TST ELF1 TMIGD2 PRSS23 FYN PDLIM7 MISP DBI GZMA PIK3R1 CD34 RPL27A CEACAM7 CD160 BABAM2 CRIM1 CFH DUSP5 CRIP2 HES1 SERTAD1 TNIP3 UBE2J1 ID2 LTC4S FCGR3A CXCL9 SELENOP LCK ACVRL1 CD40 RGS19 IGFBP6 BTK EGR1 ERLEC1 SOX17 RGS1 GIMAP7 TPM4 SDS ATP5MK FXYD3 FCRL1 NFKB1 COXFA4L3 TSPYL2 DERL3 SPON2 PTN BIRC3 PLD3 CCRL2 FN1 PLIN2 TBC1D4 SPINT2 CLMB CDC42EP3 AP1S2 CALD1 GSTO1 SSR3 COX7A2 REG1B APOBEC3G BGN EML4 ZG16 SLPI SORBS2 TCL1A CLEC4E FILIP1L STOM ISLR PIM2 RHOH YPEL5 PLAAT4 RPS10 PDCD4 NDN COL6A3 TMEM176B PAXX CORO1A BANK1 ISYNA1 CCR7 CPQ PRAP1 TASL CST7 LAMP1 AP2S1 RCAN1 ARPC3 SVOPL PSME1 IGFBP4 IDS TMEM88 ZFP36 NEXN CYBA SOX4 RPS11 CD27 DPT BCL11B COL15A1 PLCG2 ENTPD1 IRF8 RPLP2 PTPRC NIBAN1 DDX21 KLRC2 FRZB TMSB4X PPP1R2 IL2RB COX6C SEL1L3 SERINC2 VKORC1 CTNNBL1 KLF4 ICAM2 MATK ATP6V1F DNAJC1 ST6GALNAC4 LAG3 CLEC10A TNFRSF17 ST14 PLAUR HLA-DPA1 RNASE6 YWHAB MGLL CLEC2B EID1 CD163 ETHE1 COL14A1 GBP1 ALG13 VPS37B CD81 CTSZ SPINK4 KLRD1 XCL2 ICAM1 APBB1IP NSMCE1 FBP1 SELENOK S100A11 CORO1B RASGEF1B MYL9 CALHM6 CXCL2 RRBP1 COX5B UQCRH REG4 CAMK2N1 CD53 CRELD2 OGN DNAJB6 TNS1 ACSL4 SH2D2A CLIC4 HLA-DMA PCDH17 DNAJC3 TOMM7 CLU CD4 FOSB SMAP2 RPL10A INHBA TXN LITAF JAML PERP ASAH1 ARPC1A KLRC1 CTSD RPS29 RPN2 BLVRA MMP19 HIF1A ACAP1 CD59 CTSB SPARC KRT20 ARPC5 PRDM1 PRKCB PARP1 LY9 HEXB LRP1 CHPF SMCHD1 SERPING1 HLA-C EEF1A1 FCN1 MAPK6 CD82 KLF2 RGS2 TMED10 C1orf54 ELF3 PRDX5 TMEM258 SRP14 PPIF DSP BID SOCS1 TNFSF13B RALGPS2 CTSG ADCYAP1 RHEX CCN1 STX11 FERMT2 CPVL RPL22 GPR65 DNASE1L3 SGK1 BTG2 ADM CMTM6 NFIB SCARA5 GNLY RHBDD2 CD99 APLNR IER3 PNOC SKAP1 CLDND1 EMP2 RPL8 CCL5 PAIP2B ACKR1 CACYBP EHD2 PPIC FCGRT FPR3 POU2F2 S100A10 ACP5 ID3 TCIM CCL21 IGFBP3 LY96 BTG1 C19orf33 HSP90B1 EGFL7 MARCKS GPR18 PDGFRA SLCO2B1 FAM107A RENBP SPCS2 IL4I1 ACOT7 MANEA IDI1 PROCR FCER1G RHOC HSPA8 SRI ECM1 FABP5 CXCL16 CTSW NFKBIZ DDX24 IL7R PPDPF HLA-A TPM2 HTRA1 ATF3 C2CD4B TGFBI SAMHD1 HERPUD1 VAPA CARD16 CD69 MANF GPSM3 CRBN RAMP3 SGPL1 MGST1 PTPRB NUPR1 ITGB2 GPX3 TREM2 CD3E CD48 GPX2 FKBP11 CYTIP CHCHD10 TXNDC17 AXL PTGDS CCNI GLA COXFA4 LGALS1 RPSA TNFRSF4 PAX5 NCF2 FAU ODF2L MARCKSL1 HLA-DQB1 ZNF331 BACE2 S100A4 SDCBP G0S2 RPS20 AOPEP MTUS1 RPL26 PRKAR1A COX6B1 EMP1 GZMK JSRP1 ALDH2 HES4 STK4 CKB THBD UTS2 GNG11 HEBP2 GMDS POMP KIT RPL23A ADAMDEC1 CLIC1 TPST2 CLDN4 UPP1 NAP1L1 GALC TGFB1I1 AQP9 IGSF6 HPGD VAMP8 PRSS3 TNFRSF1B COL4A1 MDK P2RX5 FSCN1 IFI30 PLAC9 SP140 PSAP ATP6V0B H3-3B RGS13 EIF1B ARPC1B TPSAB1 CLEC14A EAF2 SAMSN1 COL4A2 BRI3 LYN SH2D1A MT-CO2 ALOX5AP TUBA1B RPL5 FLT1 PSMB9 APOE CRIP1 CD55 HLA-DQA1 AFF3 ARHGAP9 PPP1R12A PHACTR1 AQP1 RAMP2 CCDC85B SOX18 CALM2 FCER1A ITLN1 RHOBTB3 RAB25 ARL4C NCOA7 MFGE8 TMEM54 FCRL5 KRT1 CST3 SSR4 CCL11 MGP BEX4 SLCO2A1 SPOCK2 MAF MYO1F SLC7A7 GEM SNCG CSTB STK17B HSPB1 IL2RA SOD2 PDIA6 INPP5D CHID1 MT-CO3 COL6A1 CD79B ATP2B1 SERPINB6 ETS2 PLTP SMTN CATSPER1 CSRP2 PDIA4 RAB27A VPREB3 PPP1R1B VASN TRAF3IP3 RGS16 COL1A2 NECTIN2 THEMIS2 PPA1 MT2A TNFSF10 ARSA TXNDC15 COL6A2 CRISPLD2 FXYD1 SDC2 MGST2 CCDC50 CCDC80 C3 RPS15 TMEM156 ADA2 SLC40A1 IFITM3 RPL30 AGR3 ZFP36L2 FCMR CREM TIMM13 GMPPB CDKN1A DSTN CALCRL CFD CXCL14 COL5A1 WDR74 PLAC8 TENT5A TUBA1C CDX2 SELL CCL3L3 TNFAIP6 CXCL13 FAM110A PLPP1 IL1B TINAGL1 HCK MYLK KIR2DL4 PHB1 PMP22 TNFAIP3 HDC SLC18A2 TENT5C POLR1D LMNA MGST3 FHL2 YBX3 CCDC3 RCAN2 TFF3 B4GALT5 NFIC ANXA4 TSC22D1 ARHGEF6 TUBA4A LAIR2 HEG1 NUCB2 RPL4 MRC1 RAB13 KDM6B RILPL2 S100A14 PLVAP CXCL1 TNFAIP8 AKNA TPSB2 PLS3 MAP3K7CL RPS23 PTPN6 SGCE MCL1 PLPP3 CDC42EP5 FSTL1 TRIM31 VWF CD33 S100P DMBT1 LTBP4 PRDX2 C2 RAB20 MPEG1 ORAI2 COL18A1 TSC22D3 TFPI TM4SF18 RUBCNL MAFB SLC16A10 PRDX1 HPGDS ERN1 CXCL8 TMEM176A PTPN22 MGAT1 FTH1 DTNBP1 DUSP4 SDC1 RBPMS CD2 TXNDC11 CCL4L2 SFT2D1 CNOT6L NR3C1 HMGN2 DRAM2 SLC25A5 NKG7 SPARCL1 TIMP3 DUSP10 ATP5F1D DEPP1 BST2 PLSCR1 CD300A DNAJC15 TBC1D10C LIMD2 ALDOB CDHR5 CLDN7 MSRB3 TPM1 LDLRAD4 CXCR4 COXFA4L2 FOXP1 FGF7 HSPA5 JUP VAMP5 CPE NQO1 MT-ND4 CAVIN2 FOXP3 LTB LAPTM4A HLA-DRB5 SOD3 FOLR2 KLK1 IGF2 ANKRD37 CD320 HAVCR2 MS4A4A TNF RPL36 CLDN5 ATP6V0E1 FAM167B PLAT ABRACL CD36 SLC16A3 RPL37A GGA2 FUCA1 LDHB MUC13 AIF1 LMCD1 GNG7 HLA-E IL33R SMYD3 ICAM3 CFAP20 STARD10 HM13 CLIC3 STAP2 DMKN PRNP CXCL12 SCPEP1 ARHGAP24 CEACAM5 LAMA4 SPCS3 IFT57 GPNMB SPTBN1 LUM LGALS2 CHST12 BCL2A1 SPRY1 AHR ADGRE5 CD74 PRKX SELENBP1 FKBP2 TSPAN7 TMEM204 KLRG1 RNF130 ZC3HAV1 MYL6 ALDH1A1 HBEGF EIF3L HLA-DOB LMOD1 SERPINI1 REL TFRC NBL1 ADGRL4 GABARAPL1 CD8B GPR171 EDN1 SLC44A1 HLA-DRB1 LIMS1 RAB32 HAPLN1 RPL15 MSR1 EFHD1 KLF5 FAM3D LMAN2 HSPA1B CYC1 LBH RPL32 XCL1 ACTN1 LYVE1 LSR SEL1L SYTL3 PDCD5 HMGB2 STX7 SELENOS LAPTM5 GNAI2 EMCN RAB31 CD8A SELE STAT4 MFSD1 FCGBP GRAP2 CEBPD CRYAB PDLIM3 TMEM141 PPIB NDUFB7 CTLA4 NR4A1 EBPL CCL3 CTSL RPS18 H1-10 NCOR2 LIPA DUSP6 LY6E ANXA1 RASSF4 TCEA1 GUCA2A STMN1 HMOX1 SLC2A3 CCN2 IFNAR2 IRF1 ANKRD28 OLR1 UCP2 SYNE2 GATA3 HIGD1B KDM4B ARHGDIB MITF NEIL1 S100A16 SNX2 ATP6AP2 NPDC1 COX4I2 CCL4 RPS4Y1 SPINK1 CHMP4B LPP RIPOR2 LAT SMARCB1 CD72 LY86 BEX3 KCTD12 CSRP1 IL32 OSM MEI1 CAV2 CD28 MT1E S100A6 H1-2 HLA-F PDE4D ADAMTS9 LCN2 MYC GALM DIPK2B HSP90AB1 POU2AF1 CD3G MEF2C DDX5 APOC1 ABL2 C1R SFRP1 BMP4 GPX1 RPL11 GM2A TMEM243 NR2F2 PTPRE TCF21 CDH5 S100A8 TRIM38 CD6 AKR1B1 MT1X TRIB1 CNRIP1 TRAT1 KRT19 ITGB1 INSR THBS1 NOP53 MS4A2 LDB2 CLEC2D SLC44A4 CHI3L2 SFN FABP1 ZBTB16 CITED2 TREM1 NOTCH3 ALDOA LGALS3 EMP3 DKK3 PLPP2 LYAR SYNPO RNASE1 RAB27B BCAM GALNT6 CRTAM TCEAL9 PHLDA2 RAB11A SEC61B RASGRP3 TNFRSF25 NDUFS6 WNT10A IGLL5 PPP1R14A SLIRP PASK REG1A PCMT1 TNFRSF18 INSIG1 CD7 FOS ARL6IP5 EIF6 ANXA2 RPL36A DNAJA1 FKBP1A EMB LSP1 HLA-DRA LYPD8 PRKCH PRDX6 C1QTNF3 TMEM59 CTSC CISD3 ITM2C CSF1R MT-ND1 CCL2 OLFML3 PCBD1 CXCL10 CTSK FNBP1 CYBRD1 CLDN3 RDX CPM IRAG2 GJA4 TERF2IP RPL21 PABPC4 GRN IL3RA VAMP2 HLA-DPB1 KLF6 AGR2 VMO1 CD83 CEBPB ARID5B FCGR2A FGL2 RPLP1 RGS3 CD22 PTPN7 CD247 JAM2 CSTA CCL18 ZEB2 CSF1 S1PR4 MAP1B CDC42SE2 PDGFRB BLK FCRLA RPS27 HS3ST1 ALG5 RPS13 C1orf162 PFN1 GZMH APOLD1 A2M SPATS2 MORF4L1 ARID5A COL1A1 PRDM2 CD68 HSPG2 GCSAML HEXA GPR183 KLRB1 ATP1B1 NR4A3 IFITM2 MUC4 ACTG2 SMIM14 SH3BGRL FNIP2 PALMD SERPINB1 B4GALT3 ZFP36L1 MATN2 MSRA HCST CAPG VIM IL6 SPAG4 SLBP ATP1B3 AREG SYNGR2 LGALS4 LST1 SMIM22 GNS FABP4 MT1M DNAAF1 RALB MMP12 EFEMP2 VCAN CD19 TSPAN1 LGMN RBP1 DHRS7 SH3KBP1 SEC11A NFKBIA MFAP5 FYB1 RPS25 CD5 G3BP2 ADAMTS4 ID4 SIT1 STXBP6 GPRC5A SPINK2 NNMT LMO4 RND3 REG3A EZR PTK2 SPIB TIMP2 CYB5R3 MS4A7 ARHGEF1 RGS5 DAB2 TNFRSF9 NES HHEX FPR1 APOBEC3C ELL2 CHMP1B TRAM1 HCFC1R1 HOPX CCL8 SRSF2 MAGEH1 SERPINB9 NPC2 KRT8 HLA-B CTSA IFI27 GADD45B LGALS12 NR4A2 SARAF ITM2B CCL13 MT1G MCAM HSPA6 ASS1 ADH1B TIGIT UBE2B CYSTM1 PI3 LMAN1 SRSF7 SERPINH1 CEACAM6 NFE2L2 MNDA AAK1 COX7A1 ARMH1 XBP1 HMGN1 RERGL HNRNPA2B1 BATF MYH14 RARRES2 CCN5 CMA1 PLEK THY1 TCF4 AKAP13 SLAMF7 CYYR1 RPL34 SLIT3 PCOLCE IFNG DES S100A13 ADAM15 WWTR1 DHRS9 EXD3 BHLHE40 PSTPIP1 NDUFB10 PTGS1 PTP4A3 CNN3 PLPP5 RPS27A TPD52 PDK4 BASP1 PBXIP1 ACTB TGFBR2 TXNIP CD9 C11orf96 WIPF1 RASGRP2 PDZK1IP1 C1QB COL3A1 SPP1 CD79A FBLN2 GATA2 TSPAN4 ESAM NDFIP2 TNXB POLR1F MRPL12 SFRP2 COTL1 PKIG HNMT SYNPO2 SERPINE1 STAB1 RPS17 ATOX1 ABCA8 ELOB TNFAIP2 ILK PDLIM1 STC1 SLC45A3 CPA3 CA4 OLFM4 SATB1 IL1RAPL1 COX7B RSL24D1 EIF1AY VWA5A DUSP2 HES6 FLNA PDK1 CD37 ITM2A RPS5 DCN PALLD JAG1 SPI1 ENPP2 NINJ1 CFP PPT1 ARPC2 SERP1 AOC3 CD63 NFKBID ITIH5 IL6ST ISG15 GIMAP4 FCER2 SF1 MGAT4A APP ANKRD12 EPAS1 CYGB STMN2 EFNA1 TYMP GSTP1 CAVIN1 MYL12A ADAMTS1 PIGR HLA-DMB GNG2 LHFPL6 IGFBP5 EVL STK17A FTL EFEMP1 RBP7 GZMM TPP1 DDOST TM4SF1 HSPB7 STING1 POSTN GPR160 PPP2R5C SRM APOD LGALS3BP AEBP1 SPCS1 SELENOW RNASET2 CD44 C5AR1 MYH11 MT1A ZFAND2A TTC39C ABI3 TNFRSF13C EPCAM B2M SDF2L1 SAT1 PGF CD93 PPP1R18 S100B CD38 SKIL CTSS PDIA3 KRTCAP2 LYL1 CLEC11A TUBA1A C1S MS4A6A DDIT4 RGCC SLA2 LCP1 TPPP3 KYNU STMP1 PLN TANK CAV1 SOCS3 ITSN2 AKAP12 SLC12A2 CBLB FHL1 RAB30 MSN CCL20 TSPAN8 MOB1A ALOX5 ENG TYROBP CD52 ATP5ME LEPROTL1 TNFRSF13B RPL18A BNIP3L CDH17 RGS10 F3 RORA SPINT1 PLAU PIK3IP1 ADAM28 HMGN3 TOR3A CCR6 BCAS4 PECAM1 RPS3A GDF15 MMP9 IL1RN P2RY10 C7 STAG3 RPL27 TFF1 GRINA S100A9 COX5A RPL23 VWA1 CNN1 LEO1 C1QC ADIRF RHOG ID1 GZMB SIL1 ARHGAP29 SRPRB CCPG1
